Paper: PMC9735477
Gene lists read by software from the paper's tables and supplementary files (Rummagene). Names were converted to human gene symbols, whatever the organism studied; row order is not kept.

Column: ijerph-19-16098.pdf-1-Model
Genes (5): C2 C3 C4A C5 C6
